Source: Rummagene, which extracts columns of genes from supplementary tables. Genes are given as human symbols even where the study used another organism, and not in the table's order.

Genes (16): AKT3, ANKRD12, ANTXR2, ARHGAP24, ARHGAP31, BANK1, CAMK1D, CD44, CD74, CD79A, LRRFIP1, LYN, MS4A1, PLEKHG1, SWAP70, TRAF3
Column: 41467_2025_59626_MOESM1_ESM.pdf-62-Unnamed_1

Genes (20): CREM, EIF1, HSP90AA1, HSP90AB1, HSPA1A, HSPD1, HSPE1, HSPH1, JUND, NR4A3, RPL10, RPL11, RPL13, RPL32, RPS12, RPS14, RPS18, RPS23, RPS27A, RPS8
Column: 41467_2025_59626_MOESM1_ESM.pdf-62-Unnamed_2

Genes (18): COA1, DNAJA1, DNAJB1, DOCK8, DUSP1, EGR1, FOS, FOSB, FOXN3, HSPA1B, ITPKB, JUN, JUNB, LNPEP, PIK3CD, RASA2, RUNX1, TGFBR2
Column: 41467_2025_59626_MOESM1_ESM.pdf-62-Unnamed_4

Genes (13): ARB2A, ARID4B, CDKAL1, CHD1, DIS3L2, DYRK1A, EXOC4, FBXW4, GPBP1, SIK3, TBCK, ZBTB20, ZNF638
Column: 41467_2025_59626_MOESM1_ESM.pdf-62-T1D_M4kME

Genes (9): CAST, CD58, CRIP1, EMP3, EZR, LMNA, MAP4, TAGLN2, YWHAH
Column: 41467_2025_59626_MOESM1_ESM.pdf-63-ANXA2

Genes (6): ABCC1, APBB1IP, IFNAR2, N4BP1, SLCO3A1, USP3
Column: 41467_2025_59626_MOESM1_ESM.pdf-63-SYNE2

Genes (7): CALM2, CFL1, GAPDH, NUCLEOLIN, RAN, SNRPB, TUBB4B
Column: 41467_2025_59626_MOESM1_ESM.pdf-63-PTMA

Genes (8): ASH1L, CDK17, DENND4A, KANSL1, MED13, PAN3, SETD2, ZEB1
Column: 41467_2025_59626_MOESM1_ESM.pdf-63-KAT6A

Genes (7): CCSER2, LRRC8C, NFATC2, RBPJ, RFX3, TAB2, ZNF267
Column: 41467_2025_59626_MOESM1_ESM.pdf-64-Unnamed_0

Paper: PMC12086209
